Paper: PMC6816504
Source: Rummagene, which extracts columns of genes from supplementary tables. Genes are given as human symbols even where the study used another organism, and not in the table's order.

Column: v1.xml-TABLE_1-Marker
Genes (5): EGFR, MIB1, NGFR, SOX10, SOX2
